Paper: PMC10363146 (part 20 of 27)
Source: Rummagene, which extracts columns of genes from supplementary tables. Genes are given as human symbols even where the study used another organism, and not in the table's order.

Column: 41598_2023_38681_MOESM1_ESM.pdf-459-IRAK3
Caption: statistically significant increase of Myc in normal compared to tumour tissue (Supplementary file, Fig. **S1**)  Supplementary Information
Genes (24): ADAP2 CASP7 CEBPB CFH CGAS CHD4 CHST11 CSF1R DDIT4 FCER2 HNRNPA1L2 HNRNPF LZTS1 MAP4K4 MAPK6 RASIP1 SAMSN1 SERPINB9 SPRY2 SULF1 SULT1B1 TRA2B UBN1 ZEB2

Column: 41598_2023_38681_MOESM1_ESM.pdf-459-MAML1
Caption: statistically significant increase of Myc in normal compared to tumour tissue (Supplementary file, Fig. **S1**)  Supplementary Information
Genes (25): ARID3B ARL5B CDC42EP2 CDC42EP4 CSF3R CXCR5 DCUN1D3 ELL2 GRK5 H3-5 HNRNPR IFNA1 KCNJ8 KCTD20 MRTFA NES NFKBIA NKX6-3 PELO PHLDA2 RLF SERPINB2 SKI TWIST2 WDFY2

Column: 41598_2023_38681_MOESM1_ESM.pdf-459-MMP25
Caption: statistically significant increase of Myc in normal compared to tumour tissue (Supplementary file, Fig. **S1**)  Supplementary Information
Genes (25): ADAMTS2 ADM ALOX15 ARRB1 C3AR1 C5orf58 CCR7 CSNK1E DAAM2 DCHS1 DDR2 DUSP5 FCAR GPATCH2 HIVEP1 IDH1 KDM3A KMT5A LAIR1 POTEE SCN9A SPRY4 SUPT6H TSHZ3 UIMC1

Column: 41598_2023_38681_MOESM1_ESM.pdf-459-HK1
Caption: statistically significant increase of Myc in normal compared to tumour tissue (Supplementary file, Fig. **S1**)  Supplementary Information
Genes (25): ADPRH AJUBA CHN1 CLCF1 EHD2 FBN1 FES FIGLA HCLS1 IL1R1 INSIG2 ITGA5 KCNJ5 NUP62 OSMR PCDHAC2 PHLDA1 SF3B3 SIRAL2 SLC16A1 SLCO1B1 SPIDR TTYH2 VSIG4 XIRP1

Column: 41598_2023_38681_MOESM1_ESM.pdf-459-TGFB3
Caption: statistically significant increase of Myc in normal compared to tumour tissue (Supplementary file, Fig. **S1**)  Supplementary Information
Genes (26): ADAM19 C1S CCL13 CD300LB CENPI DUOXA1 FCN1 GABRP GNA13 GORASP2 GRM7 HELZ2 IL17RA KALRN LIF NONO PCDHB3 PIP4K2A PRAMEF14 RAB35 RHO RILPL2 SMAP2 SMARCAL1 VIM ZRANB3

Column: 41598_2023_38681_MOESM1_ESM.pdf-459-INSL4
Caption: statistically significant increase of Myc in normal compared to tumour tissue (Supplementary file, Fig. **S1**)  Supplementary Information
Genes (25): ADGRE1 ADGRE2 ARHGEF2 ARRDC3 ATP8B2 CHRM3 CLSPN DENND3 EPC1 FUT4 GADD45B GNA15 KHNYN KRT32 LRRC32 LUZP4 MTA2 NFE2 PRPF38A PSMD11 PTPN1 SAMD8 TBC1D25 USP37 ZFP69B

Column: 41598_2023_38681_MOESM1_ESM.pdf-459-CACNA2D1
Caption: statistically significant increase of Myc in normal compared to tumour tissue (Supplementary file, Fig. **S1**)  Supplementary Information
Genes (25): ARHGAP23 CLEC4A ETF1 GBX1 GNB1 HEATR1 HES1 IPMK MAT2A MKNK1 MT1B NEMP2 PELI1 RAD51D RARA SDE2 SH3BP5 SOX21 STC1 TLN1 TP53BP2 TRIM9 USP36 VSX2 ZNG1F

Column: 41598_2023_38681_MOESM1_ESM.pdf-459-P2RX1
Caption: statistically significant increase of Myc in normal compared to tumour tissue (Supplementary file, Fig. **S1**)  Supplementary Information
Genes (26): ABCF1 ADORA2A AHDC1 AKIRIN1 AMPD2 ARHGAP17 CCN2 DNAJB8 ETS2 FPR3 IGSF21 KCNK3 LRP1 MTHFD2 NRP1 PABPC3 PLEK RRP1B SCN3A SEC24D SLC10A1 SLC2A1 SST TRIM6-TRIM34 UROC1 YARS1

Column: 41598_2023_38681_MOESM1_ESM.pdf-459-CCL4
Caption: statistically significant increase of Myc in normal compared to tumour tissue (Supplementary file, Fig. **S1**)  Supplementary Information
Genes (25): AOAH CFAP45 CHD1 CHSY3 CLASP1 COL12A1 DCBLD1 DLGAP5 FSTL3 GBP1 IPO4 ITGB1BP2 KCNA6 MAP3K8 MT1X NFAM1 PHLDB1 RNASE1 SENP1 SIK1 SMC1A SRL STAB1 UGT1A8 ZCCHC24

Column: 41598_2023_38681_MOESM1_ESM.pdf-459-KIAA1244
Caption: statistically significant increase of Myc in normal compared to tumour tissue (Supplementary file, Fig. **S1**)  Supplementary Information
Genes (22): A2M CDC45 CFLAR EPB41L2 ERF FAM219A GFOD2 GNAI2 KERA KHSRP LAMC3 LCP2 MKI67 MMP19 MTF1 MYOF POLR3D PREX1 SRSF4 TAS2R40 TUBA1A WDR43

Column: 41598_2023_38681_MOESM1_ESM.pdf-460-NFKB2
Caption: statistically significant increase of Myc in normal compared to tumour tissue (Supplementary file, Fig. **S1**)  Supplementary Information
Genes (25): CD4 DNAI2 DRGX EIF4A3 F9 LRFN1 MGAT2 MTNR1B NOS3 OR6C2 PDYN PLEKHG1 POTEM RNASEH1 RRM2 RTL6 STAT4 TANGO6 TBC1D2B TFRC TINF2 TMEM217 TNFRSF10A TRIB1 UBL4B

Column: 41598_2023_38681_MOESM1_ESM.pdf-460-PIK3R1
Caption: statistically significant increase of Myc in normal compared to tumour tissue (Supplementary file, Fig. **S1**)  Supplementary Information
Genes (25): BAZ2A CASP1 CD163 CDKN1A CDKN2B CHFR EIF2AK3 LILRA1 LMCD1 MAFK MEF2D NNMT NPHS1 NRBP1 NYNRIN PAG1 PPM1F SIRPB1 SLC24A4 SUN2 TANC2 TASL THOC5 TNFAIP2 ZNF281

Column: 41598_2023_38681_MOESM1_ESM.pdf-460-ERC1
Caption: statistically significant increase of Myc in normal compared to tumour tissue (Supplementary file, Fig. **S1**)  Supplementary Information
Genes (26): ADAMTS7 CAVIN1 CDH11 CFHR2 DBH FBXO42 GBGT1 MCEMP1 MCM3AP MEGF10 MFGE8 OR4N4 PDCD1LG2 PEAK1 PIEZO2 PRXL2C RASD1 SLC2A6 SLC7A1 SPRED3 STX11 TCF7L1 TECPR1 TEKTL1 TMCO5A VCL

Column: 41598_2023_38681_MOESM1_ESM.pdf-460-GPR84
Caption: statistically significant increase of Myc in normal compared to tumour tissue (Supplementary file, Fig. **S1**)  Supplementary Information
Genes (26): ATF7 CALHM5 CBX6 CHD8 CHIC2 CIC DNAH12 EIF4H FAM43A GPLD1 ITGAM KLF16 MSL1 NDST2 OR2W3 PDGFRB PXDC1 RBM17 RBM8A SCAF4 SCD SLCO2B1 TBXAS1 TERF2 TRAF1 TYMS

Column: 41598_2023_38681_MOESM1_ESM.pdf-460-COTL1
Caption: statistically significant increase of Myc in normal compared to tumour tissue (Supplementary file, Fig. **S1**)  Supplementary Information
Genes (26): ATF2 B3GNT5 BHLHE41 C1orf198 CFHR5 EGLN3 EPAS1 GMEB2 H2BC13 HSPA14 LYN MNDA MYH9 MYO1F NPPA PCDHGB6 PDGFB RBM28 RRAD SLIT3 SMOX TAS2R31 TBC1D10A TRIM5 VGLL3 ZNF423

Column: 41598_2023_38681_MOESM1_ESM.pdf-460-MPEG1
Caption: statistically significant increase of Myc in normal compared to tumour tissue (Supplementary file, Fig. **S1**)  Supplementary Information
Genes (24): ACBD3 AGFG1 ARHGEF19 C1QC CATSPERB CLC FBLIM1 GLIPR2 HNRNPA3 IRF9 JCAD LMNB1 LONRF3 MYH2 NCOR2 NDNF NFATC1 PARVA PHF19 PRC1 S1PR3 TGFB1 TOE1 TRIM6

Column: 41598_2023_38681_MOESM1_ESM.pdf-460-CCL23
Caption: statistically significant increase of Myc in normal compared to tumour tissue (Supplementary file, Fig. **S1**)  Supplementary Information
Genes (26): ANKLE2 ARHGAP11B CASP10 CD276 CSF1 CTXN2 DHX38 DOT1L DSE FOXJ2 GPR3 IFNA6 IL4I1 INKA2 KLK7 MATN1 MS4A4A MTERF4 NXPE3 OLFML2B P2RY2 PDIA5 SMTN SNX32 TNFSF13B YWHAG

Column: 41598_2023_38681_MOESM1_ESM.pdf-460-TMEM49
Caption: statistically significant increase of Myc in normal compared to tumour tissue (Supplementary file, Fig. **S1**)  Supplementary Information
Genes (25): AGO3 BMP2K C17orf107 CD300C CD80 CREM FAM216B HNRNPH1 IL24 KIAA1210 KIF23 KPNA2 LILRB1 MPO MYOCD NCF2 PDK1 PSMD1 RASSF1 SH3PXD2A SP100 TNP1 TTLL4 YEATS2 ZSWIM4

Column: 41598_2023_38681_MOESM1_ESM.pdf-460-C3orf64
Caption: statistically significant increase of Myc in normal compared to tumour tissue (Supplementary file, Fig. **S1**)  Supplementary Information
Genes (25): ARHGDIB ARID3C BIRC3 C1R CCR1 CD53 CMKLR1 DISC1 FGD5 GLI3 GRXCR2 HDC IFNAR2 MAPRE1 OR13J1 PCDH12 PER1 PIAS4 R3HDM1 SART3 TRIP12 WDR26 WDR47 ZBTB2 ZNF641

Column: 41598_2023_38681_MOESM1_ESM.pdf-460-PMP22
Caption: statistically significant increase of Myc in normal compared to tumour tissue (Supplementary file, Fig. **S1**)  Supplementary Information
Genes (24): ADCY3 ARPC2 BEST1 C19orf38 CD86 CPSF7 DNAJC18 DRD3 ESPL1 ETV6 H6PD ITPKB OR1L6 ORC1 PDE2A PLEKHG2 RBM15 SH3PXD2B SIGLEC9 SYNJ2 TXLNG UGDH UGGT1 WDR33

Column: 41598_2023_38681_MOESM1_ESM.pdf-460-KLF2
Caption: statistically significant increase of Myc in normal compared to tumour tissue (Supplementary file, Fig. **S1**)  Supplementary Information
Genes (25): ABL1 ATP2B4 CD93 CFP COL15A1 DHH DIAPH2 FCGR2C FCHSD2 GPR161 HDLBP IER2 LHFPL2 MC2R PASK POLE2 PUS7 RASGRP4 SIGLEC10 SKOR1 SPARC TEAD4 TMEM255B TRPV2 UBC

Column: 41598_2023_38681_MOESM1_ESM.pdf-461-SCARNA15
Caption: statistically significant increase of Myc in normal compared to tumour tissue (Supplementary file, Fig. **S1**)  Supplementary Information
Genes (23): ADGRA2 AGO2 B3GNT5 CCR8 DUSP1 EGR1 EIF3H ETS1 FAM107A FOS GJD3 HSPA5 ITPRIPL1 LDLRAD3 LGI2 PLK2 PNRC1 SLC35G2 STAT3 STIL TMEM185B TNFRSF10A UBIAD1

Column: 41598_2023_38681_MOESM1_ESM.pdf-461-TPM4
Caption: statistically significant increase of Myc in normal compared to tumour tissue (Supplementary file, Fig. **S1**)  Supplementary Information
Genes (23): ALS2 BAZ1A CSRNP1 DUSP5 EIF1B EML1 FUS GAL3ST4 JUNB LTB4R2 LYPD5 NFIL3 PCDHGB2 PDE3A PLSCR4 PRDM13 RPS12 RXFP1 SAMHD1 SERPINE1 TAF4B TNFAIP3 WDR43

Column: 41598_2023_38681_MOESM1_ESM.pdf-461-ZBTB46
Caption: statistically significant increase of Myc in normal compared to tumour tissue (Supplementary file, Fig. **S1**)  Supplementary Information
Genes (23): ADAMTS1 ADH1A CDC6 CLC COL4A2 DDX21 F13B FOXC2 GGCX HILPDA MARVELD1 MCMBP MED30 MMRN1 NEMP2 NOLC1 NTAQ1 PHLDA1 PRKCB TRIM47 WTAP ZFP36 ZFX

Column: 41598_2023_38681_MOESM1_ESM.pdf-461-NCRNA00120
Caption: statistically significant increase of Myc in normal compared to tumour tissue (Supplementary file, Fig. **S1**)  Supplementary Information
Genes (22): CDC42EP3 CDKN1A CREM CSF1 DDX3X EML3 FKBP10 FOSL2 HSPG2 IRAK2 JAML KLF10 MCL1 ORM1 PAK1IP1 PUS7 RNF139 SDS SNAPC1 STEAP4 SUPT7L TACC3

Column: 41598_2023_38681_MOESM1_ESM.pdf-461-LAMA1
Caption: statistically significant increase of Myc in normal compared to tumour tissue (Supplementary file, Fig. **S1**)  Supplementary Information
Genes (25): CBLB ERO1A GALC GNL3 HPS3 IFNA13 ING1 LCP1 MIDN NCOA7 NFKBIA PCDHGC3 PKD1L1 PRTN3 PRXL2C QSOX2 RIOK1 RPL7 RPS6KA5 RUFY4 SEH1L SIK1 TMED10 TMEM109 ZFP36L1

Column: 41598_2023_38681_MOESM1_ESM.pdf-461-PAMR1
Caption: statistically significant increase of Myc in normal compared to tumour tissue (Supplementary file, Fig. **S1**)  Supplementary Information
Genes (23): ADM AREG CCL11 CCL20 CCT2 CEBPD CHMP1B CPB2 CYFIP1 DAPP1 EGR3 IL1RAP ITLN2 KBTBD2 NAB2 NKX3-1 NLRC4 NUDCD1 RBM12 SHROOM4 SLC16A2 SLC2A3 TAF1D

Column: 41598_2023_38681_MOESM1_ESM.pdf-461-UCK2
Caption: statistically significant increase of Myc in normal compared to tumour tissue (Supplementary file, Fig. **S1**)  Supplementary Information
Genes (25): ADAM17 CALCR DAXX EIF4A3 GATA6 GPC6 HAL LDHAL6B LDLRAD3 LRP12 LRRC42 MIPOL1 MS4A6A MYO1G NECAP2 PANX1 PPRC1 RBM12 RBM7 SAP30 STC1 THRAP3 UGCG YRDC ZNF460

Column: 41598_2023_38681_MOESM1_ESM.pdf-461-MYLK
Caption: statistically significant increase of Myc in normal compared to tumour tissue (Supplementary file, Fig. **S1**)  Supplementary Information
Genes (23): ABCB6 ACKR5 ALG9 ARL5B ATF3 EDIL3 EIF2S1 F2R HBD IL36R KCMF1 KIF18A METAP2 MMP14 MTHFR NUP98 PIM1 PLAC8 RNASE4 SEL1L SLC2A14 SRSF12 TINF2

Column: 41598_2023_38681_MOESM1_ESM.pdf-461-LOC100130331
Caption: statistically significant increase of Myc in normal compared to tumour tissue (Supplementary file, Fig. **S1**)  Supplementary Information
Genes (24): ADAMTS9 AOC3 CD33 CHSY1 CLDND1 CLEC2B CNN3 CRLF3 CYBB DCTN1 ETS2 FOSL1 HES1 INPP5D NUP153 NUP35 PATL1 PLK2 PPBP PTP4A1 RBMS1 S1PR3 TRIB1 VMP1

Column: 41598_2023_38681_MOESM1_ESM.pdf-461-TMEM154
Caption: statistically significant increase of Myc in normal compared to tumour tissue (Supplementary file, Fig. **S1**)  Supplementary Information
Genes (23): APOL3 ATP10A BHLHE40 CA1 CKAP4 DYSF FSCN1 FYN ICAM1 KLF6 MIMS1 NFE2L2 NMD3 PFKFB3 PML RHOB RXFP2 SEMA4B SERTAD1 SOCS3 SPIDR TFPI YWHAZ

Column: 41598_2023_38681_MOESM1_ESM.pdf-461-SLC1A4
Caption: statistically significant increase of Myc in normal compared to tumour tissue (Supplementary file, Fig. **S1**)  Supplementary Information
Genes (20): ADAMTS4 BCL6 CCN1 EIF3E ELK4 EREG FMO3 FRZB KDM5B NAMPT NOCT NOP56 NR4A3 NT5E OR13G1 P2RY14 PLD5 SPRY1 ZFAND1 ZNF143

Column: 41598_2023_38681_MOESM1_ESM.pdf-462-SULT1B1
Caption: statistically significant increase of Myc in normal compared to tumour tissue (Supplementary file, Fig. **S1**)  Supplementary Information
Genes (23): ACKR3 ACTR10 ANG APEX1 BAG5 CNIH1 E2F5 EGLN3 FAM107A FMN2 HBB HMGN4 HRH1 IFITM2 NUCLEOLIN PAG1 PDIA6 PPP2R1B PRMT5 SSRP1 TATDN1 TMEM67 YY1

Column: 41598_2023_38681_MOESM1_ESM.pdf-462-KCNJ8
Caption: statistically significant increase of Myc in normal compared to tumour tissue (Supplementary file, Fig. **S1**)  Supplementary Information
Genes (25): ABCE1 ACVR1C CGRRF1 CUL4B F2R FMO2 GOLGA5 MAPK1IP1L MED17 PABPC3 POLR2D PTPN12 RND3 SF1 SIRPD SPRY2 SYNCRIP TES TFRC TM9SF1 TMEM209 TPP1 USP37 WASHC5 ZBTB11

Column: 41598_2023_38681_MOESM1_ESM.pdf-462-SLFN11
Caption: statistically significant increase of Myc in normal compared to tumour tissue (Supplementary file, Fig. **S1**)  Supplementary Information
Genes (25): CHIC2 DICER1 EPB42 EXT2 GLT1D1 IL1B IL4R KLF4 LMAN1 MARS2 MT1X NGLY1 NUP160 PALM2AKAP2 PCDHGB1 PCNP POU4F2 S1PR1 SCNN1G SNX31 SOX7 SRSF7 STT3B TCEA1 UTP18

Column: 41598_2023_38681_MOESM1_ESM.pdf-462-ELL
Caption: statistically significant increase of Myc in normal compared to tumour tissue (Supplementary file, Fig. **S1**)  Supplementary Information
Genes (26): ANKRD46 ARID5B CDC42EP4 EAF1 EXOC6 GPD2 GPR135 H3-5 HNRNPC HSP90B1 IER3 JUN MTDH NARS2 NIPAL2 PM20D2 PPP1R15B PSEN1 PTPRE RAB2A RPS13 S100A12 ST8SIA6 SUPT3H TMEM68 ZNF830

Column: 41598_2023_38681_MOESM1_ESM.pdf-462-COX8C
Caption: statistically significant increase of Myc in normal compared to tumour tissue (Supplementary file, Fig. **S1**)  Supplementary Information
Genes (23): ARIH1 ARMC10 ATP13A3 CYRIA EMC2 FCAR HBM HEMGN MCFD2 NUP58 PUM3 RCOR1 SAV1 SLC25A32 SLC2A1 SNW1 SPRED2 SRGN TBPL1 TMEM50B URB2 ZBTB25 ZCCHC2

Column: 41598_2023_38681_MOESM1_ESM.pdf-462-NAF1
Caption: statistically significant increase of Myc in normal compared to tumour tissue (Supplementary file, Fig. **S1**)  Supplementary Information
Genes (25): AKAP14 ALKBH1 CNBP CPE CXCL3 HBEGF ITPRIP LAPTM4B MPIG6B MTUS1 NXT1 PABPC1 PPBP PPP1R2B PSMC6 RBMXL1 RLF SAMD4A TGFA TRMT5 TTC9C TXNDC16 VDAC2 ZC3H14 ZC3H15

Column: 41598_2023_38681_MOESM1_ESM.pdf-462-HNRNPF
Caption: statistically significant increase of Myc in normal compared to tumour tissue (Supplementary file, Fig. **S1**)  Supplementary Information
Genes (24): ALAS2 ATF2 C2CD4B CCNI CD109 CHD1 DERL1 DPAGT1 GOLGA6A H3-3B HPS3 HSD17B7 HSPD1 NFYA NIPAL1 PALM2AKAP2 RBM15 RPL10A RRM2B S1PR3 SLC9B2 TOX4 WEE1 ZNF410

Column: 41598_2023_38681_MOESM1_ESM.pdf-462-ARL6IP6
Caption: statistically significant increase of Myc in normal compared to tumour tissue (Supplementary file, Fig. **S1**)  Supplementary Information
Genes (25): ACTL6A AJUBA CCT4 CLCF1 CSE1L DUSP6 EPHA8 EXD2 FHL2 FPR2 GEM GPR4 HIPK3 HNRNPK INSIG1 LDLR MXD1 PPM1D PUS3 RAD21 RHAG SLC22A3 TAF2 TSC22D2 TSLIG2

Column: 41598_2023_38681_MOESM1_ESM.pdf-462-CATSPERG
Caption: statistically significant increase of Myc in normal compared to tumour tissue (Supplementary file, Fig. **S1**)  Supplementary Information
Genes (26): DAD1 EIF3J EMP1 FYTTD1 GABPB1 GLIPR1L2 GPATCH2L JKAMP KDM6B LONRF3 MIDEAS NOG NUAK2 OR2L13 PCNX4 PNO1 RELA SIRT1 SLC39A6 TC2N TCP1 TEX10 TGM2 TMEM74 WDR3 ZHX2

Column: 41598_2023_38681_MOESM1_ESM.pdf-462-TIMP4
Caption: statistically significant increase of Myc in normal compared to tumour tissue (Supplementary file, Fig. **S1**)  Supplementary Information
Genes (24): CCL2 CH25H EBAG9 EIF1 GNA13 HIVEP2 IPO5 KDM7A LATS2 MALT1 NABP1 NIP7 NR4A2 NSMAF PPIL4 PYGL RPL30 SMNDC1 TBCCD1 TMEM43 UAP1 UBA2 ZNF484 ZNF649

Column: 41598_2023_38681_MOESM1_ESM.pdf-462-GCH1
Caption: statistically significant increase of Myc in normal compared to tumour tissue (Supplementary file, Fig. **S1**)  Supplementary Information
Genes (23): ABCC9 AHSP ASNSD1 CAV1 DEPP1 GATA1 MID2 MRPL33 NGDN OSMR PRPF4 SENP2 SH3BP5 SLC39A9 STAG1 THBS1 TIMM9 TMEM217 TMEM39A VAPA ZBTB21 ZNF331 ZNF706

Column: 41598_2023_38681_MOESM1_ESM.pdf-463-Coexpressed_genes_with_Myc_in_KIRC_Stage4_
Caption: statistically significant increase of Myc in normal compared to tumour tissue (Supplementary file, Fig. **S1**)  Supplementary Information
Genes (26): AGO2 B3GNT5 BHLHE40 EPC1 FOSL2 GPR3 ISG20L2 KLF10 KLF6 LONRF3 LRRC70 MAP2K3 MIDN MTERF4 ORC2 OTUD6B PCDHB4 PFKFB3 PKD2L2 PPP2R2A RABGAP1 RARA SPAG9 TRIB1 UIMC1 ZBTB49

Column: 41598_2023_38681_MOESM1_ESM.pdf-463-Unnamed_0
Caption: statistically significant increase of Myc in normal compared to tumour tissue (Supplementary file, Fig. **S1**)  Supplementary Information
Genes (24): AGTR1 CDNF DEFB118 DNTTIP2 DOCK9 DUSP12 DUSP5 FRMD8 HNRNPH3 JUNB MAFG NFX1 NUP85 OR2H2 PACRGL PCDH17 PCDHA7 PTPN12 RBMX SLC35F1 SPRY1 TGFBR2 ZMYM5 ZNF143

Column: 41598_2023_38681_MOESM1_ESM.pdf-463-Unnamed_1
Caption: statistically significant increase of Myc in normal compared to tumour tissue (Supplementary file, Fig. **S1**)  Supplementary Information
Genes (24): DDX42 DEPP1 DLL4 DRC5 EFNB2 GARRE1 JMJD1C KLF4 KLF7 LYAR MCMBP NAB1 NEK5 NOP14 SEMA4C SH3TC2 SLC2A14 SMC5 SRSF2 VIPR1 WDR43 ZBTB21 ZNF343 ZNF7

Column: 41598_2023_38681_MOESM1_ESM.pdf-463-Unnamed_2
Caption: statistically significant increase of Myc in normal compared to tumour tissue (Supplementary file, Fig. **S1**)  Supplementary Information
Genes (25): ABI2 CCDC171 CLEC1A CWC22 DUSP6 ELK3 FREY1 GTPBP4 HMGXB4 INVS KCNE3 KCNE4 LPL MLLT10 PPP1R15A RFX3 RGS9 RPS6KB1 SOCS3 SPATA31F1 TUBGCP3 TXLNG USP36 VPS13B ZNF507

Column: 41598_2023_38681_MOESM1_ESM.pdf-463-Unnamed_3
Caption: statistically significant increase of Myc in normal compared to tumour tissue (Supplementary file, Fig. **S1**)  Supplementary Information
Genes (25): APOLD1 BDP1 CHML DHX15 DIPK2B DUSP1 ETS1 EXOSC2 FOSB FRZB ITPRIP KDM6B MDGA2 NAF1 NOC3L OTUD4 RAPGEF1 RUFY2 SFR1 SPATA32 SPRY2 STARD13 VMP1 WDR20 WEE1

Column: 41598_2023_38681_MOESM1_ESM.pdf-463-Unnamed_4
Caption: statistically significant increase of Myc in normal compared to tumour tissue (Supplementary file, Fig. **S1**)  Supplementary Information
Genes (25): ANKRD40 BCL6B CAMSAP1 CDKN2B CEP72 EMP1 F2RL3 H3-3B HES1 INTS2 MAK16 MB21D2 MCL1 NR4A2 PMS1 RAPGEF5 RFX8 RHOB SCN4B SPRED2 SRSF12 SRSF7 TMC7 TTLL11 ZNF202

Column: 41598_2023_38681_MOESM1_ESM.pdf-463-Unnamed_5
Caption: statistically significant increase of Myc in normal compared to tumour tissue (Supplementary file, Fig. **S1**)  Supplementary Information
Genes (25): ABCG2 CSRNP1 CST11 DDX21 DDX3X DDX50 DLC1 FOXC2 GPR4 HBEGF HNRNPH1 JMJD6 KBTBD2 KLF9 LDB2 NOLC1 PGAP1 PPRC1 PRPF38A SLC35G2 TAF1 TAF5 THUMPD2 TIAL1 TRA2B

Column: 41598_2023_38681_MOESM1_ESM.pdf-463-Unnamed_6
Caption: statistically significant increase of Myc in normal compared to tumour tissue (Supplementary file, Fig. **S1**)  Supplementary Information
Genes (24): AMMECR1L ANKRD36B ARAP3 ATF3 ECD EPAS1 ETS2 GRB10 JOSD1 MAFF METAP2 NFKBIA OR56B4 OTUD3 PIM3 POLR3D PPARGC1B RGS5 SF1 SH2B3 SLC2A3 SNRK SRSF1 ZFAND1

Column: 41598_2023_38681_MOESM1_ESM.pdf-463-Unnamed_7
Caption: statistically significant increase of Myc in normal compared to tumour tissue (Supplementary file, Fig. **S1**)  Supplementary Information
Genes (25): ACP7 ADM AP3M2 DGKD GPATCH2 HNRNPD HNRNPDL LMNA LRIG2 PRDM10 PRXL2C RAPH1 RIOK1 RPGR SAMD8 SDE2 SFPQ SOX7 SRSF3 TAF5L TMOD2 ZNF25 ZNF263 ZNF462 ZNF496

Column: 41598_2023_38681_MOESM1_ESM.pdf-463-Unnamed_8
Caption: statistically significant increase of Myc in normal compared to tumour tissue (Supplementary file, Fig. **S1**)  Supplementary Information
Genes (24): ARHGAP29 CDK17 CNBP CPSF6 DDX5 EPC2 FGFR1OP2 FHIP1B GALNTL6 GPR135 HNRNPA3 IL1RAPL1 LMTK1 MOSMO NFIL3 NOCT PEAR1 PGLYRP1 PHLDA1 POLR1B S1PR1 SPRY4 TAF4B TNFRSF10A

Column: 41598_2023_38681_MOESM1_ESM.pdf-463-Unnamed_9
Caption: statistically significant increase of Myc in normal compared to tumour tissue (Supplementary file, Fig. **S1**)  Supplementary Information
Genes (23): ABL2 ARRDC3 ASAP1 B3GALT1 CEP112 CEP68 CHD1 EPN2 FOS GGNBP2 GRIK3 IRF2BP2 MAT2A NDEL1 NRP1 PALM2AKAP2 RCOR1 RND1 RPS6KA5 STC1 TM4SF1 URB2 ZFP36

Column: 41598_2023_38681_MOESM1_ESM.pdf-464-IL4R
Caption: statistically significant increase of Myc in normal compared to tumour tissue (Supplementary file, Fig. **S1**)  Supplementary Information
Genes (18): AEBP2 ETV3 GAGE2A GNA13 HERC4 NOL4L NSRP1 PDE9A PLXNA2 POLR1E SF3B1 SMC6 SP3 SPARCL1 SPATA3 TARDBP TUT7 ZNF500

Column: 41598_2023_38681_MOESM1_ESM.pdf-464-CSGALNACT2
Caption: statistically significant increase of Myc in normal compared to tumour tissue (Supplementary file, Fig. **S1**)  Supplementary Information
Genes (21): ACAP2 ARID4A CCNB3 GIT2 IGSF9B IRAK3 LTN1 MAP3K13 PCM1 PSMD12 PTPRE RFX2 SECISBP2 SMU1 STAT5B TASP1 TBCCD1 UBA2 UTP25 WAC ZNF333

Column: 41598_2023_38681_MOESM1_ESM.pdf-464-ZEB1
Caption: statistically significant increase of Myc in normal compared to tumour tissue (Supplementary file, Fig. **S1**)  Supplementary Information
Genes (19): ATAD2B ATL2 BMS1 CCDC83 CHMP1B CXCL2 DAND5 FLT4 GADD45B HMGCLL1 MYSM1 NR4A3 RP1L1 SLC10A6 SMTN SV2C TACR1 TEX10 ZFP36L1

Column: 41598_2023_38681_MOESM1_ESM.pdf-464-THRAP3
Caption: statistically significant increase of Myc in normal compared to tumour tissue (Supplementary file, Fig. **S1**)  Supplementary Information
Genes (18): APBB2 C9orf72 CATSPERZ COIL FRMD3 GPCPD1 LILRB5 OR51I2 PALMD PIWIL2 PRP4K SBF2 SEC14L1 SGK1 STK40 TPO VEGFA ZNF830

Column: 41598_2023_38681_MOESM1_ESM.pdf-464-LOC100268168
Caption: statistically significant increase of Myc in normal compared to tumour tissue (Supplementary file, Fig. **S1**)  Supplementary Information
Genes (20): CSF3 DENND4C FBXO11 FUBP1 GDAP1 HNRNPM IER2 KDM4C KIAA1328 MYCT1 PKD1L1 PNN QTRT2 REV1 SHE SMNDC1 SRGAP2 UTP6 ZDHHC17 ZNF484

Column: 41598_2023_38681_MOESM1_ESM.pdf-464-PHF3
Caption: statistically significant increase of Myc in normal compared to tumour tissue (Supplementary file, Fig. **S1**)  Supplementary Information
Genes (18): ACKR3 ANKRD31 CCDC9 CCL2 CFLAR LATS2 LHFPL4 MTPAP MYO1B NAA25 NUP98 PDE4B PGM2L1 PHOSPHO2 RPL7 SPIRE1 SWAP70 ZNF207

Column: 41598_2023_38681_MOESM1_ESM.pdf-464-SHROOM4
Caption: statistically significant increase of Myc in normal compared to tumour tissue (Supplementary file, Fig. **S1**)  Supplementary Information
Genes (20): ANO2 ATP6V1G2 BBS7 CDC42EP4 DIS3 EPGN ERF FFAR2 GEMIN4 HDX IRAK2 KCNAB1 MIDEAS NUDCD1 OR8H1 PITPNC1 POLG2 PPP3CC SCARF1 SPEN

Column: 41598_2023_38681_MOESM1_ESM.pdf-464-GMEB1
Caption: statistically significant increase of Myc in normal compared to tumour tissue (Supplementary file, Fig. **S1**)  Supplementary Information
Genes (18): ADAMTS1 ARK2N BMX C12orf76 EPHA2 HCFC2 KHDRBS1 NFYA NOP58 NOTCH4 NUP153 PLK3 RIC8B S1PR3 SIRT1 ST6GALNAC1 TRPM6 YES1

Column: 41598_2023_38681_MOESM1_ESM.pdf-464-NCRNA00169
Caption: statistically significant increase of Myc in normal compared to tumour tissue (Supplementary file, Fig. **S1**)  Supplementary Information
Genes (20): ADAMTS5 AHCTF1 CATSPERD DCT DHX38 EEF1AKMT3 EIF4A1 FBXO48 GABPA ING1 INHBB PCDHGA1 PLEKHG1 PRMT2IP SART3 SERPINB5 SRL TAF1L THBD VEZF1

Column: 41598_2023_38681_MOESM1_ESM.pdf-464-ZCCHC2
Caption: statistically significant increase of Myc in normal compared to tumour tissue (Supplementary file, Fig. **S1**)  Supplementary Information
Genes (19): ARL6IP6 ATP1B2 B4GALNT1 DOCK6 FAM219A FLT1 JAG1 KLHL10 KPNA5 LURAP1L MAP4K4 METAP1D NCOA7 PABIR1 PIBF1 PLVAP PRTFDC1 RLF TMEM150C

Column: 41598_2023_38681_MOESM1_ESM.pdf-464-SPRED3
Caption: statistically significant increase of Myc in normal compared to tumour tissue (Supplementary file, Fig. **S1**)  Supplementary Information
Genes (18): CSNK1E DENND3 DOT1L EGR1 HNRNPK HNRNPU MCF2L MORC3 MSL1 NOM1 OR10K2 OR52J3 PCDH12 POLR3E SLFN11 TIPE1 TLK2 WDPCP

Column: 41598_2023_38681_MOESM1_ESM.pdf-465-Coexpressed_genes_with_Myc_in_KICH_Normal_
Caption: statistically significant increase of Myc in normal compared to tumour tissue (Supplementary file, Fig. **S1**)  Supplementary Information
Genes (26): AATF APOC1 BCAN CBL CCDC86 CCL17 CCRL2 CFI CORO7 CSNK1D CXCR2 FGF19 GPC4 IMPDH2 IRGM JPH2 MAN2B2 MVP NFATC2 PA2G4 PROK2 RALGDS SEC16A SNTN TTYH3 ZNF395

Column: 41598_2023_38681_MOESM1_ESM.pdf-465-Unnamed_0
Caption: statistically significant increase of Myc in normal compared to tumour tissue (Supplementary file, Fig. **S1**)  Supplementary Information
Genes (25): ADAMTS7 ADCYAP1 ADGRE1 APOBEC3A ARF4 BEX1 CHML CXCL3 DPY19L1 FEM1B GFRA2 KLHL40 KRT80 LRRC3 NOS2 OTUD7B PNO1 PRNP PSTPIP1 RAPGEF2 RFTN1 RUMY4 SORBS2 SUCO ZNF469

Column: 41598_2023_38681_MOESM1_ESM.pdf-465-Unnamed_1
Caption: statistically significant increase of Myc in normal compared to tumour tissue (Supplementary file, Fig. **S1**)  Supplementary Information
Genes (25): ACVRL1 ADGRG5 ATP8B2 CD247 CD99 CGA CLN6 CWC25 EEPD1 GDF5 GKN1 GZMK IRF6 ITIH1 MAP1LC3A PARP9 PDZD8 PYGM SLC1A4 SLC30A2 SOBP STX5 TMEM98 TREM2 ZNF134

Column: 41598_2023_38681_MOESM1_ESM.pdf-465-Unnamed_2
Caption: statistically significant increase of Myc in normal compared to tumour tissue (Supplementary file, Fig. **S1**)  Supplementary Information
Genes (26): B2M BNIP5 CAPZB CLDN1 CNN1 COL6A3 CRLF2 CSF1R DRC1 ECEL1 FAM110B GRK3 HNRNPA3 ISLR2 LRRC8B LYPD5 MACO1 NKD2 PRPF38A PSMD7 SLAMF6 TCL1A TM4SF4 TRPA1 TXLNA TXLNB

Column: 41598_2023_38681_MOESM1_ESM.pdf-465-Unnamed_3
Caption: statistically significant increase of Myc in normal compared to tumour tissue (Supplementary file, Fig. **S1**)  Supplementary Information
Genes (27): AZIN1 CARNS1 CASQ1 CCN2 CELSR3 DMPK EMB GALNT7 GCLM GJC2 HUNK JAK3 KCTD4 LRRC73 MORC4 MOV10 PRDM13 PTTG2 PXDN S1PR4 SMCO2 STK17A TOGARAM2 UBP1 UPK2 WHRN WIPF1

Column: 41598_2023_38681_MOESM1_ESM.pdf-465-Unnamed_4
Caption: statistically significant increase of Myc in normal compared to tumour tissue (Supplementary file, Fig. **S1**)  Supplementary Information
Genes (23): ADGRG1 APBB1 ATP6V0A1 CD53 CENPA DNAJB13 DOK3 FOLR2 GBP5 IQCN IRF7 JPH1 KIF7 MAML1 PYCR1 RASSF6 SHISAL2A SLC9B2 SOX21 SYNPR TFPI TMEM43 VSIG1

Column: 41598_2023_38681_MOESM1_ESM.pdf-465-Unnamed_5
Caption: statistically significant increase of Myc in normal compared to tumour tissue (Supplementary file, Fig. **S1**)  Supplementary Information
Genes (25): AGT CALD1 CYRIA FAM177A1 GRWD1 GZMB HLA-F HPX IER5 KDM5A KLHL30 MKNK1 N4BP1 PCSK1 PMM2 SELENON SLC22A17 SLC66A1 TMEM131L TRIM21 TUBA3E UTF1 VASH2 ZAR1L ZNF146

Column: 41598_2023_38681_MOESM1_ESM.pdf-465-Unnamed_6
Caption: statistically significant increase of Myc in normal compared to tumour tissue (Supplementary file, Fig. **S1**)  Supplementary Information
Genes (24): ABCC3 ABL1 ACER3 ADM5 BEND3 C1S CCL21 DAW1 FZD8 HSPA14 IL6ST KCNA6 LAIR1 LIMK1 LRRC71 MBD6 NLRP7 PPDPF RNF40 SH2D3C SLC26A2 TPSAB1 USP38 UTP6

Column: 41598_2023_38681_MOESM1_ESM.pdf-465-Unnamed_7
Caption: statistically significant increase of Myc in normal compared to tumour tissue (Supplementary file, Fig. **S1**)  Supplementary Information
Genes (24): ARRDC4 BIK BRCA1 C6orf62 CCR1 CDC37L1 FAM177B FCRL1 FSD2 HMGB3 LARP1B LRRC41 LY6E NAPSA PAPLN PLEK POU4F3 PRKCSH RNF2 SAMD9L SIDT2 SLCO2B1 TRPM2 YWHAB

Column: 41598_2023_38681_MOESM1_ESM.pdf-465-Unnamed_8
Caption: statistically significant increase of Myc in normal compared to tumour tissue (Supplementary file, Fig. **S1**)  Supplementary Information
Genes (27): ADA ART4 BRD1 CD101 CELF4 CFB COL17A1 CSF2 DRC7 KIF14 MARCO NOTCH2 NPDC1 OR2H1 PCDHB2 PITPNM1 PLAC1 PTGIR RNASE6 SCRT2 SLC1A3 SLC35C1 SOD2 SPARC TASL TNIP3 WFDC1

Column: 41598_2023_38681_MOESM1_ESM.pdf-465-Unnamed_9
Caption: statistically significant increase of Myc in normal compared to tumour tissue (Supplementary file, Fig. **S1**)  Supplementary Information
Genes (25): BIN2 C7orf57 CCL13 CHD7 CKAP4 CTTN FEV FKBP1A FPR3 GPRC5A GRM2 LRRN4 MORF4L2 MS4A6E OMD PCYOX1L PRAMEF8 PSMB2 PTPN22 SKI SLC35G2 TAS2R60 TPSB2 WBP11 ZBP1

Column: 41598_2023_38681_MOESM1_ESM.pdf-466-FOXO3B
Caption: statistically significant increase of Myc in normal compared to tumour tissue (Supplementary file, Fig. **S1**)  Supplementary Information
Genes (27): ARHGAP31 BAHD1 C2CD4B CDR2 EMID1 FAS FRMD8 HR HTR6 IL13RA1 MFGE8 MICAL2 MMP10 MPEG1 NKAIN1 NRIP3 NUP107 PDGFA PPP2R2A RUNX3 SLAMF9 STAT5A STAT6 TECTA TEX19 TREML4 ZHX2

Column: 41598_2023_38681_MOESM1_ESM.pdf-466-HMGA2
Caption: statistically significant increase of Myc in normal compared to tumour tissue (Supplementary file, Fig. **S1**)  Supplementary Information
Genes (26): ATP13A3 C6 CXCL10 DEFB103B FCGR3B FIBIN GABRR3 KIF18B KREMEN2 LILRB1 MOSMO MYO1A NKX3-1 NOP56 PCDHGA4 PLA2G2D PLXDC2 POLR3C PRSS21 PSMD11 PTPRG SGTB SIRPG STAC3 TBX15 UNC13A

Column: 41598_2023_38681_MOESM1_ESM.pdf-466-KIAA1324
Caption: statistically significant increase of Myc in normal compared to tumour tissue (Supplementary file, Fig. **S1**)  Supplementary Information
Genes (23): ABHD11 ACTA2 ARMC3 CAPZA1 CD37 CNOT12 COXFA4L3 CPLX3 ECM1 GMFG MGAT5B MPZL2 NKX2-6 NR4A1 NRG3 OTULIN RBM15 SERPINE2 SLC52A2 STOM TSSC4 TUT7 ZFP28

Column: 41598_2023_38681_MOESM1_ESM.pdf-466-RNASEH1
Caption: statistically significant increase of Myc in normal compared to tumour tissue (Supplementary file, Fig. **S1**)  Supplementary Information
Genes (26): APOC4 ASGR1 CD8A CDK5R1 CFAP47 ETV4 EXOSC9 GNB1 GPR142 GPR176 IL22RA2 ITK ITM2C JAM3 MALT1 NHS NRN1L ORM2 OTOF PARVG PDIA4 RNASE8 TOE1 TXNDC5 UHRF1 WDR1
